Gene lists read by software from the paper's tables and supplementary files (Rummagene). Names were converted to human gene symbols, whatever the organism studied; row order is not kept.

Genes (7): ARC, FOXN4, MGAM, MMP26, PRAME, SOX11, VWA5B2
Column: Table3.docx-0-Gene_name

Paper: PMC10226533
